Paper: PMC6953519
Source: Rummagene, which extracts columns of genes from supplementary tables. Genes are given as human symbols even where the study used another organism, and not in the table's order.

Column: mmc2.xlsx-new_fish-sitecode; mmc3.xlsx-new_bio-sitecode
Caption: Multimedia component 2137Cs activity concentration and concentration factors of freshwater fish in an EXCEL spreadsheet
Genes (5): AGFG1, AMACR, CALR, PLOD1, TGM1
